Paper: PMC12290113
Source: Rummagene, which extracts columns of genes from supplementary tables. Genes are given as human symbols even where the study used another organism, and not in the table's order.

Column: 41598_2025_Article_12350.nxml-Table_1-Gene
Genes (11): ACTB, GALT, IDO1, L1CAM, LMCD1, LPAR3, MYCN, PLCG1, RPL18, RUNX3, XBP1

Column: 41598_2025_12350_MOESM1_ESM.pdf-0-Gene
Genes (14): CDO1, FGFR4, GNG4, KLK10, LYZ, MT-ND1, NR2F1, NRK, PDCD4, PHLDA2, SLC2A1, SLPI, SPI1, STAT1

Column: 41598_2025_12350_MOESM1_ESM.pdf-1-ADAMTS9-AS2
Genes (47): ADCY4, ADCY6, ATP1A2, CDKN1A, CENPA, CIRBP, CTHRC1, CYC1, CYP11A1, DEPDC1, DHRS2, DMTN, DPP3, DSP, EGLN2, EIF4A1, ERBB3, FBP1, FOXJ1, FUS, GFPT2, IRX3, JUP, KLF4, LEFTY2, LMCD1, MATR3, MT-ND5, MUC1, NCAPH, NEK2, NME2, NUP210, P3H3, PDIA4, RACGAP1, RBM4, RHBDF1, RPL13, RPL14, SKP1, SLC25A27, SLC25A5, SUN2, TEAD4, TOP2A, TYMP

Column: 41598_2025_12350_MOESM1_ESM.pdf-2-MISP
Genes (43): ACTA2, ADH1B, ALDH1A1, ALDH2, ANPEP, ATG16L2, CBX7, CCL5, CDKN1C, CFH, DHCR24, DST, EIF4EBP1, FCGR3A, FKBP5, FLCN, FOXQ1, FTL, GATM, GLUL, GPT2, GPX1, HSD11B1, HSPB7, L1CAM, MGME1, MYH11, NDUFA11, NEK9, OASL, PDLIM1, PIK3C3, PLD1, PLK1, PPP1CA, RCC2, RHOT2, RPL22, S100A4, TPM1, TPX2, TXNDC5, UNG

Column: 41598_2025_12350_MOESM1_ESM.pdf-3-NDC1
Genes (43): AKT3, ATOH8, BAK1, BAMBI, CALR, CASP9, CBS, CCND1, CDC20, CEBPA, CHI3L1, CLK1, DDAH1, DYRK1B, EZR, FHL2, GAPDH, GNG5, GSS, HNRNPH1, IFIT3, IL4I1, KIF2C, KIT, MACF1, MKI67, MXRA7, MYBL2, MYCN, NACA, NAP1L1, NGF, PFKM, PKP3, PPARG, S100A2, SERPINA1, SNRPB, SPP1, TACC3, TK1, VIM, ZNF410

Column: 41598_2025_12350_MOESM1_ESM.pdf-4-GATA6-AS1
Genes (41): ACACB, ANXA6, APOA1, ARGLU1, ARL6IP4, ASPH, BAIAP2L1, CA9, CSE1L, CYBB, DIRAS3, EPHA2, GALT, HBA1, IFI27, ISG15, KLF2, KRT8, LAMB3, MAOA, MAP3K5, MAPK10, MPST, MT-CO1, NMU, NR2F2, OAS3, OVOL2, PCBP2, PCNA, PGAM5, PHKA2, PMM1, RHOD, RPL10, RPL23, RPL27A, SMARCA2, TRIP13, WSB1, ZNF185

Column: 41598_2025_12350_MOESM1_ESM.pdf-5-NR2F2-AS1
Genes (45): AK1, AMT, ANAPC4, ARF6, CDCA5, CDKN3, CTSH, CYBA, DDX17, DNAJC7, ECT2, EEF1A1, FHL1, FOXM1, GLDC, GNB3, GSDME, HMMR, ICMT, IDO1, IRF6, ITGB4, KLF5, KLK6, KPNA2, LENG8, MEST, NDUFA1, NDUFS6, PDGFRB, PLA2G2A, PODXL2, PRKCD, PRKCI, PSMD9, PTTG1, RPL18, RPL36A, SRSF5, STAT5B, TYMS, U2AF1, UBE2C, UCP2, XBP1

Column: 41598_2025_12350_MOESM1_ESM.pdf-6-SCARB1
Genes (41): ADCY3, ATXN3, C12orf57, CDCA8, CDH1, CDK1, CEP55, CLDN1, CLDN6, CRTAC1, CXCL1, DARS2, EIF3L, ETFB, F2RL1, FGFR1, GSTM3, HDGF, HSD17B4, IGF2BP2, LMNB1, LSR, MAOB, MPRIP, MUC16, PCLAF, PDK4, PMAIP1, RAPGEF3, RPL34, SDHC, SERPINA3, SF3B1, SKA3, SNCA, SPTBN1, TNF, TNS2, TRMT10C, TUBB4B, UBE2T

Column: 41598_2025_12350_MOESM1_ESM.pdf-7-KRT8P3
Genes (38): ACADVL, AIFM1, ALDH18A1, ANK2, ASS1, ATP6V0A1, CALCOCO1, DCN, EFHD2, GABBR1, GGH, GPAT3, GRHL2, GTF2I, IDH2, LPAR3, MECOM, MRPS34, MSTO1, NR4A1, NUDT4, NUMA1, PDZRN3, PFN1, RAP2B, RPL17, RPL26, RUFY3, RUNX3, SFN, SNRNP70, SPC25, THEM6, THOC1, TRIM14, USP15, VAPA, ZSCAN18

Column: 41598_2025_12350_MOESM1_ESM.pdf-8-PDZK1IP1
Genes (43): ACADL, ADRB3, AIF1L, ATM, BIRC5, CDC45, CDH2, CDK3, CORO2A, CRABP2, CYB5A, DAPK1, EWSR1, GCKR, HLF, HMGB3, HSPB1, KRT18, KRT19, KRT7, LTBP4, MEX3A, MT1G, MTCH2, NCAM1, NDRG2, NDUFB11, NDUFS7, NQO1, PGP, PSAT1, PSMA6, PSMC1, RBBP7, RPN1, SARNP, SLC38A1, SOCS2, SPARCL1, SPEG, TAGLN, TPM2, ZNF224

Column: 41598_2025_12350_MOESM1_ESM.pdf-9-SAFB
Genes (42): ACTR2, AGPAT2, APOD, AURKB, C1QTNF1, CAPG, CCL20, CDKN2A, CPEB1, CXCR4, DDX39B, DIO3, E2F1, E2F3, EEF1G, FCER1G, HMGA1, IKBKG, KRT17, LCN2, LUC7L, LUC7L3, MGST3, MMP9, MPDZ, NACC1, NUAK2, PBX3, PDZD11, PID1, PLCG1, PPM1K, RBP1, RPL30, SLC29A2, SLC7A2, SOX9, SPART, TNFRSF21, TPT1, TYRO3, UBR4

Column: 41598_2025_12350_MOESM1_ESM.pdf-11-PLA2G6
Genes (7): BCL2L1, BDH2, BUB1B, NR5A1, PYCR1, TAPBP, TREM2
